Paper: PMC12420225
Gene lists read by software from the paper's tables and supplementary files (Rummagene). Names were converted to human gene symbols, whatever the organism studied; row order is not kept.

Column: fonc-15-1615306.nxml-Table_2-CircRNA
Genes (8): BIRC6, CPM, CUL2, DHX8, HIPK3, POFUT1, RELL1, UBE2Q2
